Paper: PMC9346166
Gene lists read by software from the paper's tables and supplementary files (Rummagene). Names were converted to human gene symbols, whatever the organism studied; row order is not kept.

Column: TCA-13-2275.nxml--Polymorphisms_of_drug_metabolism_related_enzymes
Caption: (R0) was achieved with mild adhesions and a small amount of bleeding intraoperatively (Figure **1**)  Genomic alterations detected in the surgically resected tumor by targeted NGS polymorphisms of drug metabolism‐related enzymes. Mutations of XRCC1, TYMS 6 bp, DPYD, NQO1, GSTM1, MTHFR, GSTT1, UGT1A1, and TYMS3R were identifiedGeneDPYDGSTM1GSTT1MTHFRNQO1TYMSUGT1A1XRCC1
Genes (8): NQO1 XRCC1 GSTT1 GSTM1 DPYD TYMS UGT1A1 MTHFR
